Paper: PMC8531813
Gene lists read by software from the paper's tables and supplementary files (Rummagene). Names were converted to human gene symbols, whatever the organism studied; row order is not kept.

Column: fgene-12-742434.nxml--Factor
Caption: resolve these structures. The main proteins associated are helicases (Mendoza et al., 2016) (see **Table 2**)  Helicases involved in G-quadruplexes resolution and their connection with R-loop biologyPIF1RecQ helicasesFANCJDNA2RTEL1DHX36CHD7EXO1DDX11DHX9XPB/XPD
Genes (9): CHD7, DDX11, DHX9, PIF1, RTEL1, DHX36, EXO1, DNA2, BRIP1
